Paper: PMC10603195 (part 6 of 12)
Gene lists read by software from the paper's tables and supplementary files (Rummagene). Names were converted to human gene symbols, whatever the organism studied; row order is not kept.

Column: DataSheet5.xlsx-DEGs_ontology-Unnamed_81
Caption: Click here for additional data file
Genes (126): ACTL6A, ADAMTSL5, AGO2, AGO3, AKTIP, AMER1, APLN, ARF1, ARF4, ARHGAP1, BAZ1A, BHLHE41, BIRC5, BMP4, CASP2, CBL, CDC42EP4, CDK1, CDK12, CDK5R1, CDK8, CDKN1A, CHST14, CIT, COL18A1, COPG2, CTNNB1, CYP4F3, DTX3L, DUSP5, DUSP6, DYNLL2, EEF2, EIF2AK3, EIF4G1, EMP1, FAF2, FANCF, FBXL18, FKBP1A, FLCN, GADD45A, GALNT1, GDI2, GLI1, GLYCTK, GNB1, GPER1, GTF2H5, HBEGF, HDAC2, HIP1, HNRNPF, ID2, IL18, IL18R1, IL1B, INCENP, JAG1, KDM3A, KTN1, LITAF, LNPEP, LYPLA1, MAFK, MAP4K5, MLST8, MOV10, MYO5B, NABP1, NF1, NFKB1, NKX3-1, NOCT, NOG, NR2E1, OCLN, PA2G4, PELI1, PIDD1, PLK1, PPARG, PPM1B, PRELID1, PSMA7, RAD17, RANGAP1, RARA, RBM4B, RELA, RHOC, RHOG, RNF103, RNF2, RNF7, SATB1, SEMA3B, SETD3, SFPQ, SH3RF1, SIAH1, SINHCAF, SIRT1, SON, SPIRE1, SREBF1, STAG2, STAT2, STK26, SYT8, TAB1, TAB2, TGFB1I1, TLR3, TMED7, TOLLIP, TOP2A, TUBA1C, TUBB2A, UBE2B, UHRF2, VAMP2, VAV3, VEGFC, WDR45, YWHAZ

Column: DataSheet5.xlsx-DEGs_ontology-Unnamed_82
Caption: Click here for additional data file
Genes (124): ACER3, AKAP12, AKT1S1, ANO6, AREG, ARF4, ARRB2, ATRAID, AXIN1, BCAR3, BCL3, BFAR, BIRC5, BMP2, C2CD5, CALM2, CBFA2T3, CDC42EP1, CDK2, CDK9, CHMP2B, CLTB, CNOT6L, COL1A1, COPS2, CREBRF, CTF1, DSG2, DUSP7, DYNLL2, EIF2AK2, ELL, ELOC, EMILIN1, EMP2, ERCC5, FBXL18, FBXO31, FGF19, FGFBP1, FLNA, FN1, FOS, FZD2, GAS6, GCLM, GDI1, GNB4, HAUS2, HBEGF, HDAC3, HMGA2, HNRNPC, HSF1, IGF2R, IL1A, ING1, ITCH, JAG1, KANK1, KIF2A, KIF2C, KLF4, KLHL22, KSR1, LCOR, LCP1, LYST, MIA2, MKS1, MLF1, MYD88, NEDD9, NFKB1, NOG, NOX4, NPLOC4, NR1D1, PAK2, PCNA, PCNP, PIDD1, PLCG1, PLK1, PPARA, PPP2CA, PROC, PSMA7, PTPN2, PTPRU, RACK1, RAPGEF2, RARG, RCHY1, RHOB, RUBCN, SATB1, SATB2, SGK1, SIRT1, SMURF1, SPRY2, SPTAN1, STAT3, TAB1, TAF7, THBS1, TMCC1, TOLLIP, TRAF2, TUBA1B, TUBB4B, UBE2A, UBE2S, UFL1, VANGL1, VAPA, VEGFA, VSIR, WAC, YAP1, ZBTB35, ZFP91, ZNF496

Column: DataSheet5.xlsx-DEGs_ontology-Unnamed_83
Caption: Click here for additional data file
Genes (128): ACTR1A, AGO2, AGO3, AKAP13, ARCN1, ARHGAP31, ARHGEF1, ATG7, ATP6V0B, AVPI1, BAZ1B, BCL2, BCL3, BFAR, BICD1, BMP4, BMPR1B, CASP8, CCDC117, CDK1, CDKN1A, CEP83, CHMP2B, CHMP7, CHUK, CTSH, CYLD, DDX23, DNAJB2, DNAJC9, DRAP1, DYNLL1, DZIP3, EIF2AK2, EMP2, FBXO32, GAS6, GLI3, GRN, GSK3B, HBEGF, HIPK1, IL1B, IL6, INCENP, IRF2BP1, JOSD1, JUND, KIF2A, KIF2C, LARP6, LCP1, LYPLA1, MAD2L2, MAP4K3, MCAT, MDM2, MDM4, MYD88, MZT1, NAT14, NCOR2, NDC80, NFE2L2, NFKBIB, NOX4, NUP153, NUP54, NXT1, OSBPL1A, PELI3, PIK3CA, PLAUR, PLCB1, PLEKHN1, PLK2, PPARD, PPARG, PPP3CA, PQBP1, PSMB7, PSMC6, PTGER4, PTPN4, RAB9A, RARG, RICTOR, RMND5B, RNF139, RNF5, RNMT, RPTOR, SATB2, SDC1, SEMA3F, SETX, SH3KBP1, SIAH2, SINHCAF, SIRT3, SMARCA2, SNW1, SORD, SRC, SSH1, STON1, STRN, TAF1A, TAF6L, TCF20, TGFBR2, TIMP1, TNFAIP1, TNIP2, TRAF1, TRAF2, TRIM6, TUBB4B, UBE2A, UHRF2, VLDLR, VWF, WDR48, YAP1, YWHAZ, ZDHHC17, ZNF133, ZNF493

Column: DataSheet5.xlsx-DEGs_ontology-Unnamed_84
Caption: Click here for additional data file
Genes (121): ABCA7, AIFM2, ANP32E, ARFGAP3, BCAR1, BIRC2, BTG1, CALR, CASP9, CCNA2, CDK1, CDKN1A, CEP162, CLTC, CNOT6L, CREB1, CREBRF, CSRNP3, CTF1, DDX21, DDX3X, DNM1L, DRC4, EFCAB7, EGFR, EMP3, EXOC8, FAM111A, FBXO32, FEM1C, FMNL1, FOXC2, FZD4, GAB2, GLI3, HDAC3, HIPK3, IL1A, INCENP, ING4, IRF2BP2, KANK1, KIF18A, KIF2C, KLF2, MAP4K4, MAPRE1, MDK, MDM2, MDM4, MED13L, MEX3C, MKRN2, MYD88, MZT1, NFATC2, NR4A1, NR5A2, NRG1, NTN1, NUP54, PARP10, PIGP, POLR2H, PPARG, PPP1R10, PPP2R5B, PPRC1, PRKAG2, PSMB7, PSMB8, PSMC6, PTAFR, PTK2, PTPN11, PYGB, RAB22A, RAB5A, RAPGEF3, RARA, RARG, RASA3, RELA, RGCC, RHOG, RHOU, RNF146, RNF152, ROCK2, SATB1, SERPINB3, SERTAD3, SETX, SIAH1, SIRT1, SLC20A1, SMARCD1, SORD, SPHK1, SPRED1, SRF, SRRT, ST3GAL1, STK24, SYNJ2BP, TAF2, TAF9B, TCOF1, TIRAP, TMCC1, TOP1, TRAF1, TRIM59, TRIM9, TUBA1A, TUBA1B, UBE2A, UBE2N, UCHL3, WAPL, WNT2B

Column: DataSheet5.xlsx-DEGs_ontology-Unnamed_85
Caption: Click here for additional data file
Genes (118): ADAM22, ADCY3, AGO3, AKR1B10, ARHGEF2, B4GALT5, B9D1, BBS12, BIRC3, BIRC5, BMP2, BMPR1B, BRAF, BTG1, CCNA1, CDK7, CDKN1A, CDKN1B, CHMP7, CLTC, CNOT4, CTSD, CYLD, DIAPH3, DOT1L, DYNLL2, EDN1, EPN2, ERBB2, ESPL1, EXOSC4, FA2H, FANCF, FAS, FER, FUBP3, FZD7, GAS6, GATAD2B, GDI2, GLI1, GNAI3, GRN, HINT2, HIP1, HSP90AB1, IFT140, IWS1, KLF4, KLHL21, LBH, LIMS1, LRP12, LRP5, LRRC7, LSM14A, MAP3K3, MAPRE1, MDM2, MECOM, MED17, MED29, MTSS1, MZT1, NFKBIA, NFKBIB, NOX4, NR1D1, NRG1, NUF2, OSMR, PAK2, PICALM, PIGZ, POLR2L, PPARA, PPARG, PPP1R13L, PPP2R5A, PPP2R5B, PSMA7, PSMB8, PSMB9, PSMC4, PTGS2, RAD17, RAD23B, RAD9A, RALB, RARG, RFFL, RIPK2, RNF182, RNF2, RPGR, SATB2, SHH, SMARCD1, ST3GAL2, STON2, TAB3, TAOK3, TCF12, TCTN3, TFEB, THBS1, TIRAP, TNFRSF1A, TOPORS, TRIM2, TUBGCP5, UBAC1, UBE2T, VHL, WDR24, ZNF117, ZNF518A, ZNRF1

Column: DataSheet5.xlsx-DEGs_ontology-Unnamed_86
Caption: Click here for additional data file
Genes (115): ARL5B, AURKA, BCL2L2, BCL3, BMP2, CALR, CASP6, CD36, CD46, CDK7, CDKN1B, CHMP7, CITED2, CLTB, CNTRL, COPS2, COPS3, CUL4A, CYCS, DDB2, DOCK7, EGFR, EIF2AK3, EIF4H, ELL, ELL2, F2RL1, FBXO30, FOS, FUBP1, GAS6, HAX1, HDAC2, HDAC9, HOXD10, HTATIP2, IFT38, IL1B, IL20, IL6, IRF3, ISG20, JAG2, KIF11, KIF18A, KIF18B, KIF2A, KLHL22, LITAF, LRRC49, LRSAM1, MAP3K1, MAP4K4, MECOM, MMP14, MRPL34, MYH9, NEDD9, NR2F2, NRG1, NRG4, NUP58, OCLN, PHF20L1, PHF8, PICALM, PKD1, PLEC, PPM1A, PPP2CA, PPP2R5A, PRKAA1, PSMB9, PSMC4, PTK6, PTPN6, RAC2, RAD23B, RAP2C, RELA, RHOV, RIPK2, RNF2, RNF223, ROCK2, RPS27A, SERTAD2, SFI1, SH3BGRL, SH3PXD2A, SIRT1, SMARCA4, SMARCD1, SPHK1, SQLE, STK17A, STK26, TANK, TAOK3, TCFL5, TCP1, TGFBR1, TMSB4X, TP73, TPX2, TRIM3, TRIM6, UBE2N, USP34, VEGFA, YWHAE, ZDHHC21, ZNF114, ZNF493, ZPR1

Column: DataSheet5.xlsx-DEGs_ontology-Unnamed_87
Caption: Click here for additional data file
Genes (120): ACTL6A, ADM2, AGO2, AHCTF1, AREG, ARF4, ARHGEF5, BCL2, BCL2L1, BET1L, BOK, BRAT1, BTG1, BTG3, C1QTNF1, CALR, CASP3, CCDC85B, CDK5R1, CDK7, CDKN1A, CDKN1B, CEBPB, CENPF, CHMP1B, CHRAC1, CITED2, CLTB, CNOT4, CPTP, CREBZF, CSNK1A1, CXXC5, DAB2, DCAF11, DDB2, DLC1, DNM3, DUSP19, EGFR, EIF2AK4, ERCC2, EXOC5, FBXO31, FOXB1, FOXC1, FSTL3, GAB2, GATAD2A, GNAI1, HDAC3, HDAC7, ID2, IGF2BP1, IL1B, IL24, IL6, INCENP, ITGAV, KIF2C, KIF4A, LNPEP, LYN, MDM4, MED15, MED21, MGRN1, MKRN3, MLST8, MMP14, MMP9, MTA1, NEDD4, NEURL1B, NFATC3, NFYA, NKRF, NR2F6, NRG1, NUF2, NUP58, ODR4, PAFAH1B1, PIK3CA, PLCB1, PPM1B, PPM1F, PPP2CA, PPP2R5D, PRKAG2, PRXL2B, PSMA7, RAB22A, RASA2, RELA, REST, RHOC, RNF144B, RNF2, ROCK1, SERPINB3, SHH, SLC25A37, SLC6A2, SMARCA2, SNW1, SPHK1, SRF, STON1, TAB2, TADA2A, TGFB1I1, TLR3, TPX2, TRAF6, UBE2W, UBQLN4, UBXN7, UIMC1, WASL

Column: DataSheet5.xlsx-DEGs_ontology-Unnamed_88
Caption: Click here for additional data file
Genes (118): ABI1, AKR1B15, ANXA8L1, AREG, ARFGAP2, AURKA, AVEN, BIRC5, BTAF1, CAPZA1, CBY1, CCNA2, CDK1, CDK12, CDK6, CDK7, CDK9, CDKN1B, CENPF, CNOT6L, COL18A1, COL1A1, CREBBP, CYCS, DBN1, DCAF13, DUOX1, DUSP8, DYNC1I2, DYNLL1, EGFR, EMD, F3, FBXL8, FGF19, FKBP14, GCNT2, GNG4, GPER1, HDAC2, HILPDA, HMGCR, HOXC10, IGF2BP3, IL1B, IL6, KRT17, LTBR, MAPRE1, MED13, MGAT5, MTA1, NEURL1, NFATC2, NPLOC4, NPM1, NR2F6, NR4A3, NUMA1, PAFAH1B1, PIGV, PIK3C3, PIR, PIWIL2, PPARD, PPARG, PPP2R5D, PRKAG2, PSMB7, PTGER4, PTHLH, PTK2, PTK7, PTPRJ, RAC2, RACK1, RAP2A, RAPGEF2, RASSF10, RELA, RGCC, RMND5A, RNF167, RNF20, RPGR, RRAS2, RYK, SATB1, SDCCAG8, SERTAD3, SH3PXD2B, SH3RF1, SMARCD3, SRC, SRRT, STAG2, STPG1, TAF1, TAF13, TAOK1, TARDBP, TERF2IP, TGFBR1, TGFBR2, TIMM17A, TINAGL1, TMBIM1, TRAF4, UBA2, UBE2A, UBE2N, UBE2W, UFD1, VAV3, WAC, ZHX3, ZNF248, ZNF43

Column: DataSheet5.xlsx-DEGs_ontology-Unnamed_89
Caption: Click here for additional data file
Genes (116): ACER3, ADM2, ARF1, ARL5B, ASH2L, BAMBI, BATF3, BCL2L2, CAMKK2, CAPZA2, CCNA2, CD36, CENPA, CENPF, CETN2, CHUK, CITED2, CLINT1, CLTC, CNOT8, CNTN1, CRY1, CTNNB1, DHRS2, DUSP6, DUSP9, DYNC1I2, EIF6, ELL, EMD, ERBB2, ESYT1, FBXL3, FBXO32, FEM1B, FGF19, FLNA, GAB2, GCNT2, GLYCTK, GNAI1, GSK3B, HAS3, HBEGF, HDAC7, HDAC9, HOXC13, HOXD13, IGF2BP2, ILK, ING4, IRF1, JOSD1, JUN, KIF2C, KLF11, MAPK8, MAPRE1, MECOM, MED18, MGAT5, MMD, MOV10, MRGBP, NABP2, NDEL1, NFATC1, NLGN1, PIK3C3, PLEKHG3, PPARA, PPARG, PPP2CA, PPP2CB, PRR5, PRSS23, PTK7, PTPN6, PTPRU, RAB7A, RACK1, RAP2A, RAP2B, RARA, RBBP4, REST, RNF103, RNF139, RNF26, RXRA, SATB1, SERTAD1, SIRT6, SLC7A11, SMARCA4, SPIN1, SPINDOC, SRPK1, STK17B, STON2, TACC3, TAF11, TAF4B, TANK, TAOK1, TIMM17A, TRAF3, TRAF4, TRAPPC6A, TRIM38, UBE2S, UBE2W, UBXN4, USP10, WEE1, YAP1

Column: DataSheet5.xlsx-DEGs_ontology-Unnamed_90
Caption: Click here for additional data file
Genes (118): ACTL6A, AGO2, AGO3, AMIGO2, ANXA7, APC2, AREG, ARF4, ARHGEF2, ARRB2, BBS7, BCAR1, BCL2L1, BMPR1B, CCDC85B, CCDC88C, CCNA1, CDK2, CDK6, CDKN1A, CENPA, CENPK, CNTN1, CTSH, CXCL8, CYP1A1, DAB2IP, DSTYK, DUSP7, DYNLL2, EGFR, EPCAM, ETV4, FAM220A, FBXL18, FERMT2, FKBP14, FLNA, FOS, GLI3, GTF2H5, HIPK3, ID2, IFT46, IL1B, IMPACT, IRAK4, JAG1, KIF11, KIF15, KLHL3, LPCAT1, MAPRE1, MDFI, MDM4, MET, MEX3C, MMP14, MNAT1, MRPL32, MTA1, MYD88, NEDD4, NOL3, NR2F2, NRAS, NRIP1, OFD1, PAFAH1B1, PAIP2, PAK6, PCNA, PHF8, PPARD, PPARG, PRICKLE1, PRKAA1, PRKAG2, PRMT2, PRMT5, PSMA7, PSMB7, PSMC6, PTPA, PTPRJ, RAB18, RAD17, RELA, RHOG, RICTOR, RILPL1, RNMT, RXRB, SATB2, SERTAD2, SINHCAF, SON, SPIN1, SPOCK2, SPTAN1, STAT6, TAF7, TAOK2, TDG, TET1, TINAGL1, TMED7, TOLLIP, TRAPPC6B, TRIM38, TRIM8, UBE2R2, UBE2S, WEE1, XPO6, ZNF2, ZNF45, ZSWIM8

Column: DataSheet5.xlsx-DEGs_ontology-Unnamed_91
Caption: Click here for additional data file
Genes (113): ACTR1A, AGO2, AGR2, AREG, AXIN1, BID, CAPRIN2, CASP2, CCDC3, CD38, CD47, CDC73, CDK1, CDK14, CDK5, CDS2, CHADL, CHFR, CHMP2B, CNTN1, COQ8B, CREB1, DDA1, DDX21, DDX3X, DUSP6, DYNC1I2, EIF4E, ERBB2, FEM1C, FGD4, FZD4, GCNT2, GIT1, GNB1, GSK3B, HAS2, HIPK1, HIPK3, HNRNPH1, HOXC13, ID2, IL18, IL1B, INCENP, KLHL3, LMNB1, LRRC41, MAN1B1, MED17, MYD88, NABP1, NFE2L2, NR1D1, NRAS, NRIP1, PAFAH1B1, PCGF1, PLEKHF1, PLEKHG1, PPARD, PPP1R15A, PPP2CA, PPP2CB, PPP2R5B, PSMA7, PSMB7, PSMC4, PSMC6, PTK2B, PTPRK, RAB3GAP2, RAB7B, RALA, RARG, RELA, RICTOR, RMI2, RNF182, RP2, RPTOR, RXRA, SFI1, SHH, SIRT6, SLC7A11, SNW1, SPTY2D1, SRC, TANK, TCEA1, TMBIM6, TMED5, TMED7, TNFRSF12A, TNRC6A, TP73, TPT1, TRAF3, TRAF6, TRIM5, UBAC1, UBE2T, USO1, USP13, VEGFA, WASL, WNT9A, XAF1, XPO5, ZNF224, ZNF43, ZNF488

Column: DataSheet5.xlsx-DEGs_ontology-Unnamed_92
Caption: Click here for additional data file
Genes (113): ABCE1, ACTR1A, AIFM2, AREG, ARHGEF5, ASH2L, B4GALT6, BBS4, BCL2, BCL3, BRAT1, BRD9, BTAF1, BTG1, CACUL1, CD47, CDK12, CDK2, CENPA, CHSY1, COQ8A, DCAF11, DDB2, DUSP8, DYNC1I2, EGFR, EIF4G1, EMILIN1, FBXL15, FBXO30, FLI1, GBP2, GHR, GLI1, HAS2, HDAC9, HIP1, HIPK3, ID2, IL1B, KIF13B, MAP1LC3B, MAP4K4, MAPK8, MDM2, MED15, MIB1, MMP10, MNAT1, NDEL1, NF1, NOCT, NUMB, P2RY1, PAFAH1B1, PAIP1, PDE10A, PDE3A, PELI1, PGRMC2, PHF8, PIGX, PIK3CA, PLK2, PPP1R11, PPP2CA, PPP2CB, PPP2R5A, PPP3CA, PRKAA1, PSMC4, PTRH2, PXDN, PYGL, RAB8B, RAB9A, RAD9A, RAPGEF2, RELA, RMI1, RNASE7, RNASEL, ROCK1, RPL17, RXRA, SHOC2, SIRT1, SIRT6, SLC44A3, SMARCD3, SNAI2, SPDEF, SPRR1A, SPTY2D1, STAT6, TAF9B, TARDBP, TDG, TEAD1, TJP1, TNFAIP8, TNRC6B, TRAF6, TRIM2, TUBA1C, TUBGCP5, UBE2M, UBE2N, UTP11, VWF, YEATS2, ZC3H10, ZNF30

Column: DataSheet5.xlsx-DEGs_ontology-Unnamed_93
Caption: Click here for additional data file
Genes (115): ABCA3, ACTR1A, AGGF1, APOL2, AREG, ARHGEF17, ASB9, B4GALT4, BAK1, BIRC5, BRD1, BRD9, CCNYL1, CDK1, CDK2, CDKN1B, CDKN2C, CENPA, CENPL, CITED2, CLINT1, COPG2, DDX3X, DGKE, DUSP7, EIF4G2, ERCC6, FBXO31, FLCN, FNIP1, GDI1, GLI3, GMIP, GNG2, HBEGF, IFIH1, IFT46, IL33, IWS1, KIF13B, LCK, MAGED4, MAGEF1, MAP1LC3B, MDM2, MKRN2, MRPS30, MTMR12, MTPN, MYD88, NCOR2, NFE2L2, NFIL3, NPM1, NRG1, NRIP1, PANX1, PAWR, PBX1, PELI1, PICALM, PIGS, PLEKHN1, POLR3A, PPP2CA, PPP2CB, PRMT2, PRR5, PSMA7, PSMB7, PSMB8, PTK2B, RAB7B, RAC2, RAD17, RAD18, RAD23B, RAPGEF2, RBBP4, RFFL, RNF146, ROCK1, ROCK2, RPS27A, RPTOR, SDCCAG8, SF3B1, SGK1, SH3RF2, SHH, SNAI2, SRC, STX3, STX5, SUMF1, SUZ12, TAOK3, TCTN3, TENT5A, TERF2IP, THBS1, TIMM17A, TMED5, TMF1, TPP2, TRAF6, TRIM3, TUBB, VAV3, VHL, WNT7B, YTHDF3, YWHAH, ZNF45, ZNF460

Column: DataSheet5.xlsx-DEGs_ontology-Unnamed_94
Caption: Click here for additional data file
Genes (113): ACTR1A, ADRA2C, AKR1C3, ANO6, AREG, ARF6, ARFGAP3, ATE1, B4GALT5, BBC3, BCL2L2, BID, BRCA1, BRD4, BRD9, BUB3, CCHCR1, CCT2, CDK1, CDK12, CDKN2A, CELF1, CITED2, CKB, CNKSR3, CPEB4, CSF2, CTNNB1, CXCL8, DNM1L, DYNC1I2, DYNLL1, EIF3E, ELOC, ERCC2, FBXL3, FBXL8, FOSL2, FZD7, GDF15, GNG5, GSK3B, HSPD1, IFIH1, IFNGR1, ING1, ITCH, ITGA6, KIF15, KIF1C, MAP4K4, MAPK3, MDFI, MDM2, MED13, MINK1, MNAT1, MTA3, NCAPD2, NCOA6, NFE2L2, NPM1, NRG4, PIGC, PIK3CA, PIN1, PPP2CA, PPP2R5D, PSMA7, PSMB7, PSMB9, PTPN2, PTPRU, RAB3GAP1, RARA, RELA, RNASE7, RNF182, RNF2, RPS27A, SERP1, SERTAD3, SLC44A1, SNAI2, SNAP23, SPSB2, SRC, SRF, SSB, STAT3, STK17A, STX3, SUZ12, TAF1, TERF2IP, TMED5, TOPORS, TRIM2, TRIM59, TRIM6, TUBA1B, TUBA1C, TUBG2, TUBGCP5, USP10, USP14, UTP4, YAP1, YWHAE, YWHAH, ZNF224, ZNF518A, ZNF598

Column: DataSheet5.xlsx-DEGs_ontology-Unnamed_95
Caption: Click here for additional data file
Genes (111): ACTL6A, ACTR1A, ADM2, ARHGEF2, ARID1A, ARRB2, BCAP31, BIRC2, BLMH, BUB3, CALCOCO1, CCT7, CDKN1A, CDKN2A, CDKN2C, CELF1, CEP68, CHRAC1, COL1A1, CSNK1A1, CTSD, DAB2IP, DACT1, DCBLD2, DGKD, DUSP9, DYNLL1, EDEM2, EEA1, EGFR, EIF3D, EIF4G1, FBXL12, FGFR2, FHL2, FOXK2, GAB2, GAS6, GDI2, GNG4, GPER1, GRN, GSN, HBEGF, HBP1, HDAC3, HOXC10, ID3, IL32, ITCH, KANK1, KDM4A, KIF1B, KRT18, LGR6, LTB, MAP1LC3B, MED15, MED17, MIEF2, MKRN2, MNAT1, MOGAT2, NCOA2, NCOR2, NFIL3, NFKBIB, NKRF, NOP58, NR1H2, NRG1, NTRK2, PELI1, PLEKHG6, PPARG, PPP2CA, PPP2CB, PSMB7, RAB1A, RACK1, RASA3, RNF166, RNF187, ROBO1, RPL17, RPS27A, SEC22C, SMG1, SPAG9, SPC24, SPRY2, SRF, STAT1, SUZ12, TAF2, TCEA2, TIMP1, TMED7, TP73, TRAF6, TRIM52, TUBA1A, TUBA1B, TUBGCP5, UBE2W, UBXN7, VEGFA, VHL, YTHDF3, ZDHHC17, ZNF496

Column: DataSheet5.xlsx-DEGs_ontology-Unnamed_96
Caption: Click here for additional data file
Genes (105): ACVR1B, AKT1S1, ARHGAP1, ARHGEF19, ARIH1, ARL4C, ASAP1, BAZ1A, BCL2L1, BIRC2, BIRC3, BOK, C1QTNF1, CALR, CCNT1, CD38, CDK14, CDK5R1, CDKN1B, CDKN2A, CENPA, CLASP2, CNTRL, CTF1, CUL4A, CYP51A1, DCTN6, DYNLL2, DZIP3, EIF4G1, ERBB3, EXOC8, FEM1B, FNIP1, FOXK1, FSTL3, GLI3, GSK3A, GSK3B, HBEGF, HSPB1, IL33, ING4, IRAK4, KREMEN1, KRT13, LDLRAP1, LRRC7, MAD2L2, MAP1LC3B, MAP3K3, MAPK3, MED10, MED13, MGRN1, MNAT1, MRC2, MTA1, NPM1, NR1H2, NR1H3, NRIP1, NSD1, PMM2, PPP1R15B, PPP2CB, PSMB7, RB1CC1, RPS27A, SEMA4A, SEMA4D, SERP1, SETD3, SETX, SINHCAF, SIRT1, SLC44A2, SMARCD3, SPOPL, SPSB1, SRF, STAT1, STAT2, SUZ12, SYNCRIP, TAF1, TAOK1, TCEA1, TFE3, TGFB1I1, TGFBR1, TJP1, TNFAIP1, TNPO1, TUBB2B, UBE2N, UBE2S, UFD1, VMA22, WT1, YAP1, YKT6, YTHDF2, YTHDF3, ZNF133

Column: DataSheet5.xlsx-DEGs_ontology-Unnamed_97
Caption: Click here for additional data file
Genes (105): ARL4D, ATAD2, AXIN1, AXL, BBC3, BCAP31, BIRC3, CASP10, CAVIN1, CD36, CDKN1A, CDKN2A, CEBPG, CENPT, CLASP2, CLIC4, CREB1, CSRP1, CTSH, CXCL8, DAB2IP, DCTN2, DOT1L, DUSP6, DYNC1I2, EIF2AK3, EIF4G2, ELOC, F3, FLCN, FOSL1, GDF15, GRN, GSK3A, HDAC3, HEG1, HOXD9, ITCH, KDM4C, KIF13B, LGR4, LIMK2, LRP8, MAN1B1, MAP3K3, MAPK14, MRPL40, MTMR14, NKX3-1, NOP58, NPM1, NR1H2, NRAS, NRG4, NTN1, NUF2, NXN, PAK6, PCGF1, PEX12, PLCL2, POLR2H, PPARA, PPARG, PPP1R13B, PPP2CA, PPP3CA, PRAG1, PSMB7, PTPRS, RACK1, RAD9A, RBBP4, RFFL, RHOG, RNASE7, RNF149, RNF182, RNMT, SAMD4A, SEMA4D, SH3RF1, SH3RF2, SIRT1, SLC7A11, SPSB2, STAT3, STAT6, STK17B, TAF7, TEAD1, TGFBR2, TMED5, TMED7, TNFAIP2, TNFAIP3, TPP2, TRIM56, TRIM8, TUBB2A, TUBB2B, UBE2M, URB2, USP13, WDR24

Column: DataSheet5.xlsx-DEGs_ontology-Unnamed_98
Caption: Click here for additional data file
Genes (106): AIFM2, AKTIP, ANXA2, ASAP1, AURKA, BNIP2, CANT1, CCL20, CCNA2, CDC45, CDKN1B, CENPT, CLCF1, CUL4A, CXXC4, DAB2IP, DDX3X, DUSP4, DUSP6, DYNC1H1, EGFR, ELL, ERBB3, ERBIN, FGD3, FGFR2, FN1, GAS6, GATAD2B, GSN, HBEGF, HILPDA, IL32, INCENP, KDM4D, KIF1C, KRT16, LRP8, LRSAM1, MAPK3, MBD1, MED17, MIA2, MKRN3, MYH9, NCOA2, NEDD4, NEDD9, NPM1, NR1H2, PAK6, PCGF1, PELI3, PIK3CA, PLEKHN1, PMEPA1, POLR3H, PPP2CB, PPP2R5B, PRKAG2, PTBP1, PTPRJ, RAB1A, RAC1, RALB, RARG, RASA2, RASIP1, RHOB, RNF11, RPGR, RPS27A, RRAS2, RYK, SAMD1, SAMD4A, SEMA3C, SEMA4D, SERBP1, SH2B3, SH3RF1, SHH, SLC7A5, SPSB1, SPTAN1, STAT1, STAT3, STK10, STPG1, TAOK2, TFEB, TMEM98, TNIP1, TOP2A, TRAF1, TRIM9, TUBA1A, TUBB2A, UBE2N, UBXN7, USP14, VEGFB, WT1, YWHAH, ZNF133, ZNF598

Column: DataSheet5.xlsx-DEGs_ontology-Unnamed_99
Caption: Click here for additional data file
Genes (101): ADAMTSL5, AGO2, AKR1C3, APBB2, ATP6V0B, AXL, BIRC2, BRD9, CASP10, CDKN2A, CEACAM1, CENPT, CITED2, COQ8B, CTNNA1, CTNNB1, CTSD, CXCL1, CXCL8, DAB2IP, DEPP1, DESI1, DYNC1H1, DYNLL1, EDARADD, EGFR, EIF3E, ERBB2, ERCC6, ERLIN1, ESM1, F2RL1, FARP1, FGD4, FOS, GATAD2A, GATAD2B, IFIH1, IFT74, KIF1B, KIF2A, KLF11, LATS1, LCK, MDM4, MED10, MED13, MEF2D, MMP10, MUS81, NDE1, NKX3-1, NR1H2, NR1H3, NT5C2, PHLPP2, PIDD1, PIGA, PLCB1, PLEKHA1, POLR2L, PPARG, PPP1R11, PPP2CA, PPP2R5A, PSMB8, PSMC6, PTK2B, PTPRJ, RAB8B, RAPGEF2, RARG, RBBP4, RBBP8, RELA, RIPK2, ROCK2, SDR16C5, SEC23A, SEMA4B, SH3RF1, SHROOM2, SPDL1, SPSB2, STAT1, STK11, TAF6L, TAOK2, TECR, THBS1, TP73, TPP2, TRIM52, TTC3, UFD1, USP15, VEGFA, VEGFC, WASL, YWHAB, ZNF493

Column: DataSheet5.xlsx-DEGs_ontology-Unnamed_100
Caption: Click here for additional data file
Genes (99): AGR2, AIFM2, ARHGEF2, ATP2B1, BAK1, BRAT1, BTG1, BUB3, CASP10, CAVIN1, CD36, CDK12, CDKN1A, CELF1, COQ8A, CTSH, DENND2C, DHRS2, DSTYK, DYNC1H1, EIF2AK2, EIF3D, ELOA, ELOC, EPPK1, FAS, FBXL3, FLNA, FSTL3, GATAD2A, GMIP, GPBP1L1, HBEGF, HMGB2, HTATIP2, IFT74, IL11, IMPACT, INCENP, ITCH, KDM4A, KLHL5, LAMTOR2, LAPTM5, LATS2, LNX1, LPCAT1, LRRC41, MALT1, MAPK8, MBD1, MIOS, NDE1, NR1H3, NRG4, NUP133, PARP9, PER2, PIK3C2A, PIM1, PPP2CB, PPP2R5D, PRKAG2, PRMT2, PSMB9, PTPRK, PTRH2, RELA, RIOK3, RNF4, RXRA, SEMA3D, SF3B1, SHOC2, SHROOM3, SLC20A1, SLC25A33, STAT2, STAT3, STX17, TCF12, TGFB1I1, TNIP2, TNPO1, TRIM6, TRIM9, TUBB4B, UFL1, USP12, USP13, VEGFA, VEGFC, WDR26, WNT7A, WT1, YWHAE, ZBTB35, ZNF224, ZNF599

Column: DataSheet5.xlsx-DEGs_ontology-Unnamed_101
Caption: Click here for additional data file
Genes (103): ABLIM1, ADM2, AIFM2, AKR1C3, ANXA1, ARL13B, BID, BLMH, BRCA1, BRD9, BUB3, CDK5R1, CDKN1A, CDKN1B, CDKN2C, CFLAR, CLINT1, CREB1, CRLF3, DCBLD2, DCTN2, DLL4, DRAM1, DUOX1, DUSP7, EGFR, EMD, EMP2, ERBIN, EXOC8, FYN, FZD8, HDAC2, HEYL, HOXD8, HSPA1B, ING1, KCNMA1, KREMEN2, LDLRAP1, LGR6, LRP6, MDFI, MED22, METAP1, MIB1, MLF1, MMD, MTA3, NCOA2, NCOA6, NEK2, NELFA, NR1H2, NRAS, PCYOX1L, PDCD4, PER2, PIK3CD, POT1, PPARG, PRKAG2, PSMB8, PSMC4, PTPN11, RAD52, RARA, RHOC, RNF4, RNF5, RNMT, RPS27A, SEMA4C, SHH, SLU7, SMG1, SPDEF, SPSB1, SRC, STAT1, STAT3, STRADB, TAF1, TAOK1, TENM2, TET1, TIMP1, TNFAIP3, TNFRSF12A, TRAF6, TRIM2, TRIM5, TRIM7, TUBB4B, UFL1, USF3, USP10, VEGFA, WDR20, WDR45, ZFAND2A, ZNF460, ZNF76

Column: DataSheet5.xlsx-DEGs_ontology-Unnamed_102
Caption: Click here for additional data file
Genes (102): AKR1C3, AKT1S1, ARFGAP3, ASB8, ATP6V0B, ATRAID, BRAF, CALR, CAMKK2, CCL26, CCT8, CDKN1B, CDKN2A, CHD3, CITED2, CLASP2, CROT, CSF2, CTNNA1, CXCL1, DAB2IP, DDX21, DYNLL1, DYNLL2, DZIP3, EBAG9, ECE1, EIF3B, ELL, ERBB3, EXOSC4, FAS, FGD6, FKBP1A, FOS, FOXK2, GOSR2, GPER1, GRHL2, HDAC3, HSF1, HSPA1A, HSPA1B, INCENP, ITGA6, JDP2, KDM4A, KIF2C, LAMB1, LBR, MECOM, MED10, MINK1, MYO9B, NR1H3, OTUD7A, PAX8, PER1, PIGM, PIM3, PRMT2, PSMB8, PSMB9, PSMC6, PTPRH, RAB22A, RELT, RIPK2, RLIM, RNF135, RNF152, RNF5, RPS27A, SAA1, SEMA3A, SENP5, SERPINB2, SERPINB3, SKI, SRC, STAT1, TAF6L, TJP1, TMED7, TP53INP1, TRIM2, TTI1, UBE2Q2, USF3, UTP11, UTP4, VAMP2, VEGFA, VHL, VPS37C, WASF2, WDR48, WNT9A, WTIP, ZNF117, ZNF248, ZNF496

Column: DataSheet5.xlsx-DEGs_ontology-Unnamed_103
Caption: Click here for additional data file
Genes (99): ABLIM3, AIFM2, ANXA2, ARF4, ARF6, ARHGEF9, ARIH2, ARL4C, ASB9, BAZ1B, BBC3, BRCA1, CAMK2G, CCNT1, CDC73, CENPF, CENPT, CLASP2, CXXC5, DCAF15, DYNLL2, DZIP3, EEA1, EGFR, EGLN3, ELOA, ELOC, ENC1, ERLIN2, EXOC8, FKBP1A, FOS, FOXK1, GAS6, GATAD2B, GPC1, GRINA, HEYL, HSP90AB1, HSPA1A, HSPA1B, HSPD1, IL11, IL1B, KITLG, LRP6, LRRC41, LRRC7, MAD2L2, MAGEF1, MAP3K9, MAPRE1, MCM7, MED15, MEF2D, MEIS2, MIOS, MTR, MYO9A, NDE1, NFYA, NPM1, NR1H3, NR5A2, PAWR, PHF1, PPARD, PPARG, PSMA7, PSMB9, PSMC4, RAB3GAP2, RAD18, RAD52, REST, RHOB, RICTOR, RNMT, SEMA3B, SEMA5A, SERTAD1, SH2D3A, SLC25A33, SOD2, SPTAN1, STAT2, SUMO3, TFAP4, TNFAIP3, TNFRSF12A, TRIM3, TRIOBP, TRIP12, UBQLN1, USO1, VPS37A, WTIP, YWHAG, YWHAZ

Column: DataSheet5.xlsx-DEGs_ontology-Unnamed_104
Caption: Click here for additional data file
Genes (100): ANO6, ARHGEF9, ARL13B, ARL4D, ARL5B, ARRB2, ASB6, ATAD2, AXL, BHLHE41, BIK, CCT5, CDKL2, CEACAM1, CENPF, CLCF1, CTNNB1, DAB2IP, DEF6, DHRS3, DYNC1H1, DYNLL1, ECPAS, ENC1, EPCAM, FCMR, FGFBP1, GATAD2A, GOSR1, HBEGF, HSPA1A, HSPA1B, ING4, KDM4C, KIF2A, KITLG, KLF7, KRAS, LEPROTL1, MAD2L2, MAPK14, MAPK3, MAT2B, MED18, MLST8, MYD88, NCOA6, NDEL1, NEDD9, NELFA, NFE2L2, PAX8, PHF1, PLCB1, PPARA, PPFIBP1, PPP1R13B, PPP2CA, PRAG1, PRKAG2, PSMA7, PSMC6, PTPA, PTPRG, PTPRK, PTRH2, RAB7A, RAB8B, RAPGEF2, RARG, RHOB, RIPK2, RIPOR1, RPL10, RPTOR, RYBP, SFI1, SIRT1, SPHK1, SRC, STAT3, STAT6, TAF1, TANK, TEAD1, TFAP4, TIMP2, TJP1, TNFRSF12A, TRIM3, TRIM69, TSC22D1, TUBB4B, VEGFA, VHL, VPS37B, VSIR, WT1, ZNF114, ZNRF1

Column: DataSheet5.xlsx-DEGs_ontology-Unnamed_105
Caption: Click here for additional data file
Genes (97): ACTR1A, AKTIP, AMER1, ANXA4, ARFGAP3, ARHGEF9, ARIH2, ATP6V0E2, BCAR1, BRD2, BTAF1, CCT4, CD38, CDC42EP4, CDKN2A, CENPT, CFLAR, CGAS, CITED2, CSF1, CSF3, CXCL3, DDHD1, DENND2C, DYNLL2, EDN1, EEPD1, EGFR, ELOC, FEM1B, FLCN, GAS6, GCNT2, GSTO1, HEYL, HNRNPK, IL1B, ING1, ING4, KBTBD7, KDM4D, KIF2A, KIFC1, LIMS1, MAP2K1, MAPK8, MED17, MED29, MINK1, MPP2, MPP7, MYBBP1A, MZT1, NEDD4, NFIB, NPL, NRG1, NSD1, OFD1, PAFAH1B1, PCNP, PER1, PHLPP2, PIDD1, PPARG, PPP2CA, PRKRA, PSMC4, PSMC6, RAB1A, RAB23, RACK1, RAMP1, RAP2A, RELA, RMND5A, RNF187, ROBO1, RPS27A, SEMA3F, SETD3, SKI, SPHK1, SRRT, STAT3, STK10, TANK, TJP1, TNFAIP1, TRAF4, TRIP12, UBE2M, VHL, WTIP, ZFAND6, ZNF248, ZNF43

Column: DataSheet5.xlsx-DEGs_ontology-Unnamed_106
Caption: Click here for additional data file
Genes (94): ACVR1B, ANXA7, ARHGEF2, ARL4C, ASH2L, ASXL1, ATP6V0E2, B4GAT1, BRMS1L, C1QTNF1, CENPF, CFLAR, CHMP1B, CIB1, CNOT6L, CSF2, CTSH, CXCL2, DAB2IP, DCAF12, DHRS9, DNAJB2, DTX3L, DUSP10, DYNC1H1, DYNLL1, ELL, ELOC, ERBB2, ETFA, EXOC8, FOS, HAS2, HDGF, HOXD13, HSPA1A, IFNGR1, INCENP, KBTBD7, KBTBD8, KIAA0753, KIF2A, KTN1, LPCAT3, LRP5, LRRC49, LRSAM1, MALT1, MAPRE3, MED22, MORC3, MPP3, MYO1C, N4BP2L2, NAP1L3, NDE1, NMNAT1, NSD1, NUP133, OSBPL10, PIGH, PLIN3, PNMA1, PPP2CB, PPP3CA, PSMA7, PSMB8, PSMC4, PXDN, RAB3GAP1, RACK1, RARA, RMI2, RNF10, RNF5, RPGR, RYBP, SDCCAG8, SH2D3C, SH3RF2, SIRT1, SNCA, SPHK1, STK11, STX17, TAOK1, TAOK2, TIMP1, TNC, TNKS2, TRAF3, USP13, VEGFA, YWHAQ

Column: DataSheet5.xlsx-DEGs_ontology-Unnamed_107
Caption: Click here for additional data file
Genes (92): ACTL6A, ADAMTS1, AGGF1, AIFM2, ARHGEF2, ARID4B, ARL4D, ASB1, ATP5PD, AXIN1, BRCA1, BRD1, BRD9, CASP2, CDC42EP4, CDC73, CDKL5, CENPK, CLCF1, CSF1, CTNNB1, DAB2IP, DUSP4, DYNC1I2, DYNLL1, EIF4E, F2RL1, FLNA, FLOT2, FXYD3, GLI3, GPAM, GPER1, HDAC2, IGF2BP1, IL1B, INCENP, ITGB5, KDM4C, KIF1C, KIF2C, LCP1, LRRC41, LRSAM1, MAD2L2, MCEE, MEF2D, MEIS1, MYBBP1A, MYO1C, NAP1L1, NAPG, NCOR2, P2RY1, PAX8, PDE10A, PIM1, PPP3CC, PRICKLE1, PSMB7, PSMB8, PSMB9, PTPN1, RAPGEF2, RFFL, RIPK2, RMND5B, RNF135, RNF2, S1PR1, SIRT1, SPRY2, SPTY2D1, SSR2, STX16, TAOK1, TAOK2, TAOK3, TEAD1, TGFB1I1, THBS1, TRIM69, TRIM9, TRIP12, TSC22D1, TUBB, UBE2Z, USO1, WAC, WNT7A, WT1, ZNF45

Column: DataSheet5.xlsx-DEGs_ontology-Unnamed_108
Caption: Click here for additional data file
Genes (94): ACTL6A, AMN1, ANXA5, ANXA8, APOL2, AREG, ARIH1, ARV1, BAK1, BCOR, BRD2, CAPZA1, CASP10, CDC42EP1, CDC42EP4, CENPF, CENPK, CENPL, CHMP1B, CIB1, CLU, CNOT6L, CRLF3, CTNNB1, CXXC4, DLC1, DNMT3B, DUSP6, DYNLL2, EDARADD, EGFR, EPS15, ERCC2, EXOC5, F2RL1, FLNA, FYN, GPER1, HDAC3, HDAC7, HFE, IFNGR2, IGFBP3, IL1A, IRS1, ITGB8, KDM4A, LAMTOR2, LRWD1, MAPRE1, MED21, NAPEPLD, NDE1, NEK2, NFIA, NRAS, NSD1, NUP50, PCGF1, PCNA, PIK3IP1, PJA1, PLAUR, PLCB1, PPARG, PPP2R5B, PRMT1, PSMB7, PSMB9, PTPRK, RANBP9, REST, RICTOR, RLIM, RNF11, RNF139, RPTOR, SASH1, SCD, SERP1, SHH, SMOX, SNAP23, SPRY1, STX19, TCF20, TENT4A, TMEM109, TRAF6, TRIM38, WDR20, WT1, YTHDF2, ZNF76

Column: DataSheet5.xlsx-DEGs_ontology-Unnamed_109
Caption: Click here for additional data file
Genes (89): ABI1, ACTL6A, AGR2, AP3S2, ARHGEF1, ARHGEF2, BRD4, CASP6, CASP7, CDC42EP1, CENPF, CENPL, CTSH, DYRK1A, ELOC, EMILIN1, ERBB3, ERCC6, FAS, FGF2, FNIP1, FOSB, FSTL1, GATAD2B, GDF15, GLIPR1, HNRNPA2B1, HOXC13, HSPA1B, HTATIP2, IL18, IL18R1, IRS1, KIF2A, LAMTOR3, LIMK2, MAGEF1, MAPRE3, MED15, MGAT5, NDE1, NOX4, PAWR, PDCD4, PIM3, PKD1, POC1B, POT1, PPARD, PPARG, PPM1F, PPP2CA, PPP2R5A, PRMT6, PSMA7, PSMB7, PSMC6, PTPN11, RAB7B, RB1CC1, REG1A, RMI1, RMI2, RNF144B, RNMT, RPTOR, SERPINB3, SH3RF1, SIRT1, SLU7, SPC24, SPRY2, SSR3, STAMBPL1, STAT1, STAT3, STX3, SUFU, TET3, TGFBR1, TNC, TNF, TNIP1, TRIM2, TRIM45, USO1, WT1, ZNF217, ZNF622

Column: DataSheet5.xlsx-DEGs_ontology-Unnamed_110
Caption: Click here for additional data file
Genes (94): ACTG1, ANO6, ANXA1, ARF6, ARRB2, BID, BNIPL, BRD1, BRD2, BRMS1L, CASP9, CENPA, CKS1B, CLSTN1, CLU, CRLF3, CTNNB1, EFCAB7, ERBB2, FNIP2, FOS, FOXQ1, FOXRED2, GATAD2A, GCNT2, GLI3, GPD1L, GPER1, HAUS6, HSPA1A, IL18R1, IRS2, ITGB8, KIF1B, KIF2C, KIFC1, LGR4, LGR6, LIMK1, LIMS1, LMTK3, LRP6, MAP3K3, MAP3K9, MED13, MGAT5, MMP9, MRC2, MRPL47, NAPG, NCK2, NCOR2, NKX3-1, PAFAH1B3, PLCB1, PLIN3, PPARA, PPP1R13L, PPP2CB, PSMB8, PSMC4, RAD17, RAN, RAPGEF3, RARA, RHOB, RHOG, RHOU, RMC1, RNF152, RNF20, SERPINB1, SLC17A5, SLU7, SPC24, SPRY2, SPRY4, SRC, STAT3, TAF9B, TANK, TNKS2, TOGARAM1, TRIM3, TRIP10, UBE2R2, WDR19, WEE1, YAP1, ZMYM5, ZNF217, ZNF335, ZNF480, ZNF589

Column: DataSheet5.xlsx-DEGs_ontology-Unnamed_111
Caption: Click here for additional data file
Genes (90): ACTL6A, ANXA1, ARF6, ARHGEF1, ARHGEF2, ARIH2, BACE1, BAIAP2, BBC3, BCAR1, BRCA1, CAMKK1, CASP1, CIB1, CNOT6L, CSF3, DAB2IP, DCP2, DUSP5, EBAG9, EMD, EMILIN1, EMP2, ERBIN, ESYT1, FGF2, FGF5, FOXA2, GAB2, GAN, GBP2, GCNT2, GLI1, IGF2BP1, IL1A, IRS2, JOSD1, LIMS1, MAEA, MAP3K7, MAP4K4, MAPK12, MAPK3, MLX, NEDD4, NEUROG2, PAFAH1B1, PAFAH1B2, PCGF1, PER2, PLIN3, POLB, PPARA, PPARG, PPIL2, PPP1R9B, PPP2CA, PPP2R5D, PSMA7, PSMB7, PSMC6, RAB1A, RAN, RHOU, RIOK3, RPL17, RPS27A, RUBCN, SAMD1, SEMA5A, SHLD2, SIRT1, SKI, SMARCD1, SPRY1, SPTLC2, STRN, STX11, STX5, TAOK1, TGFBR1, TRIM62, TRIM9, TSC22D1, TUBB4B, VRK2, ZC3H10, ZNF212, ZNF213, ZNRF1

Column: DataSheet5.xlsx-DEGs_ontology-Unnamed_112
Caption: Click here for additional data file
Genes (88): ADA, AKTIP, ANXA2, ANXA4, ARHGDIA, ARHGEF2, ASB1, CCL26, CD36, CD59, CDC25B, CDH1, CDK5R1, CDKL2, CSF2, CSF3, DMTN, DUSP6, DYNC1H1, DYNC1I2, DYNLL1, EGFR, FGF2, FGF5, FOXA2, FOXC1, FSTL3, GBP1, GGA2, GMNN, HAS2, HEYL, HSPA1A, IL17RE, IL33R, KIF2C, LATS1, LITAF, MANBA, MAPK14, MED10, MED17, MGRN1, MLST8, NEURL1, NKX3-1, NTRK2, PDE4B, PER1, PIDD1, POT1, PPARA, PPARD, PPP2CA, PPP2CB, PRDM8, PSMB9, PSMC4, PTPN12, RAB7A, RMI1, RNF26, RPA3, SERPINB2, SGK1, SH3BGRL, SHOC2, SORD, STAT1, STEAP3, STX17, STX3, TAF9B, TCF12, TGFBR2, TNF, TNFAIP1, TNRC6A, TRIM38, TTC28, TUBG2, UBXN7, UFL1, VAMP2, VEGFB, WNT9A, ZNF248, ZNF697

Column: DataSheet5.xlsx-DEGs_ontology-Unnamed_113
Caption: Click here for additional data file
Genes (86): ADGRL1, ANKRD2, ANXA1, ANXA2, ARF6, ASB13, CCDC117, CDK5R1, CDKN1A, CEBPB, CENPK, CRK, CSF1, CSF2, CSNK1G3, DAB2IP, DYNLL1, DYNLL2, ELOA, ERN1, ETS1, EXOC5, EXOC8, FOS, FYN, GIT1, GOLT1B, GSN, HSPA13, ING1, ING4, JADE1, KIF5B, KITLG, KLF10, KLHL3, KTN1, LATS2, MED13, MLST8, MTA1, MYBBP1A, NAB1, NKX3-1, NPM1, OSMR, PIM1, PLAU, PPARA, PPARD, PSMA7, PSMB7, PTK2B, RAB11A, RAB1A, RAB21, RANBP9, RAP2C, RAPGEF4, REST, RHOB, RHOU, RHOV, RNF135, RPA3, RPL17, RPS27A, RTKN, SH3RF1, SIRT6, SPDEF, SPHK1, STX16, SULF2, TAF1, TIPE1, TNF, TNRC6B, UBE2Q2, UCHL3, UFD1, USP24, YAP1, ZNF212, ZNF224, ZNF480
